Source: Rummagene, which extracts columns of genes from supplementary tables. Genes are given as human symbols even where the study used another organism, and not in the table's order.

Genes (15): CCL2, GAPDH, HSPA5, IL6, TLR1, TLR10, TLR2, TLR3, TLR4, TLR5, TLR6, TLR7, TLR8, TLR9, XBP1
Column: mi201387x2.pdf-0-Gene_name_human
Caption: Click here for additional data file

Paper: PMC3931585
